Paper: PMC11096124 (part 1 of 2)
Gene lists read by software from the paper's tables and supplementary files (Rummagene). Names were converted to human gene symbols, whatever the organism studied; row order is not kept.

Column: 41586_2024_7316_MOESM1_ESM.pdf-10-Unnamed_14
Genes (5): TOP2A IFNAR2 PTGS2 OPRM1 SLC6A4

Column: 41586_2024_7316_MOESM4_ESM.xlsx-s01-target
Genes (2430): FBP1 CFD PDPK1 CDK12 CD59 PFKFB3 SLC6A9 RAPGEF3 SIGLEC7 AHCY PHEX FTO TSG101 MMP1 ANTXR1 CRP EXOG TNFRSF9 ACVR2A CT83 IGF1 ADAM17 MMP2 CCL11 FFAR4 B4GALT2 PPARGC1B P2RY2 MS4A1 DYRK1A XPA FXN NAMPT GPR82 NAGLU HMGA1 CASP4 TSHR PTPN2 PLG PTEN JAG2 GLS GCG TLR9 KCNQ4 PTGER4 DNMT3B F11 IGFBP2 SEMA4D AXL CIITA GABRA3 LILRB1 MASP2 GP1BA GRIN2B EPCAM ADRA1B IL5RA LINGO1 HDAC3 DAPK1 SIGLEC8 RXRG GPC1 IKZF3 PAK1 NOTCH3 MOSPD2 MKNK2 SIGLEC15 EEF1A1 TENT4B CYSLTR2 ALPP KMO POMC CDC7 TYK2 PPARD GHRL GFRA1 SEMA3E WAS GCNT1 SOCS3 MTOR MAPK7 NPR2 FAF1 EN1 CREBBP KLK5 FCGR2A PTPRG NR2F6 CDC25A PABPN1 HTR4 CYBB CA2 ERBB2 PARP14 TACR3 CDNF CD34 UPK2 AIM2 AKT2 GPBAR1 ATXN1 DNMT1 CSNK1G2 RHOC FST PGR GRM3 BAMBI HBG1 ROBO1 CFTR LAMA1 RNASEL PSCA CCR6 STXBP1 AKR1C3 CYP2E1 GBA2 EPHB3 TFF1 GPA33 WNT3A DBH TUBB AVP COL3A1 ALOX5AP MAPK9 RARB DDC ARAF PRKAA1 LRRK2 ITGA5 KLB PKD2 PPARG CLDN2 TRAP1 CLEC6A ABCA1 ATP5F1D TKT RET SERPINA1 CLCA1 MR1 G6PC1 DOK7 PRKAG3 MUC17 PRF1 SHMT2 FDFT1 TGM1 P2RY13 HIF1A METAP1 ABL1 EIF5A KDM4D FGFR4 FGF20 KRAS CD63 FUS RPS10 RPGRIP1 GLA DES SMAD7 AADAT DEGS1 AHR NOTCH2 STING1 CEBPA PPT1 GART SIRT7 LTBR PDE7B UCP2 KIR3DL2 CD19 PRSS50 MAP3K14 IL1R1 MT-ND4 CBS CEACAM6 XAF1 DPYD SLC8A1 BCAP31 CTSF RS1 KIF11 SCN1A SSTR2 ITGB8 NRIP1 MMP14 GATA3 CACNG8 SKP2 ACE FANCC HASPIN LILRB3 KLKB1 PLAUR CIB1 ALAS1 DYRK1B TMSB4X S100A10 XIAP TXNIP P2RY6 MPO PLXDC2 IL32 TMPRSS6 TNFRSF11A NCR3LG1 PTPRC FABP1 PIM2 PLN IL18R1 UBR5 IFNGR1 MADCAM1 VDR IL5 TNNC1 MGLL GUCY1A1 VWF TUBB3 CD48 NLRP3 COPS5 NISCH SLC9A3 CD27 MUC1 CES2 KLF15 BTK ALOX15 GRN TARDBP UCHL1 COL18A1 REL CDK7 VSIR IL6 PTGER2 MAPK3 EPHA1 MDM4 FGA GRM8 SLC7A5 CD79B CSNK1G1 CXCR5 HRH2 LDLR PCBP1 MEP1A UTS2R CDH6 LYNX1 IL4 RXRA OLIG2 GP6 TBXA2R NOTUM NAIP PRDM14 SCAP WNT5A GABRA5 SEZ6 PRKD1 JUN BPI FBXO3 CYP11A1 EEF2 TBK1 MYO7A SPHK1 GLB1 HYAL1 ATP2A2 ADRB1 SLITRK6 PCK1 ZNF143 CSF3 GPR4 MRC1 MYBPC3 PKP2 ARSB ADRA2B TXN GPRC5D EEF2K ROBO4 IFNAR1 ADIPOQ CTSV F2RL1 CEACAM5 TPSAB1 GPR52 BTN3A1 GPR20 AMIGO2 ACSS2 GPR39 SSB RPS6KA4 RB1 TUSC2 CD93 RPS25 GRIN2C ENTPD1 PIKFYVE LPAR1 CDK1 ITGA2B NUDT1 KIR2DL3 SLAMF7 DIO3 SLC9A1 RLBP1 SLC28A2 PTPRZ1 TFPI CCN1 CLEC7A ASL PTGS2 FGF4 FADS1 CHRNB2 GAD1 DNASE1 COL4A3 KDM4C PTN HAO2 DGAT2 GPR84 LAMP1 LILRA4 PDE6B ATP7B PIP4K2A KCNN3 KCNH3 ANGPT2 VASH1 CACNB3 LIN28A ESRRA ACKR3 SELE SLC10A1 FDPS NQO1 C1S NRG2 LPL ADK BACE1 TCF4 TRD ASIC1 CYP1A2 ACAN BRD3 NOTCH1 FPR2 HSD17B1 PDK1 JAK1 KCNJ2 ERVW-1 ZP3 NOD2 PREP SERPINH1 PDE3A EWSR1 S1PR3 TSPO PRDM1 NUP85 NEK7 HPGD HPSE RBP4 IL12B GREM1 LY6E IMPDH2 LRRC32 ADIPOR2 PRDM2 IL3RA CEL SPINK1 F10 PLXDC1 MTHFD2 ROR2 CLCN7 CD28 MCOLN1 HTR3A DPP8 HEXA EPAS1 S100A7 CXCL13 DGKK MSTN CCR3 EIF4EBP1 MAP2K2 PTPRB GABRA4 IRAK4 RLN1 CASP1 NOX4 STAT3 BRCA1 PRKCI ZNRF3 ITGAE C3 TP53 BSG HSF1 MIOX FLT3LG NOTCH4 TM4SF1 F7 CDKN2C OXTR KDM4B ZBTB17 DCLRE1C CXCL3 FIGNL2 ACVRL1 NFKBIA ARHGEF1 CCDC40 UBE3A GALR3 KAT5 KLF6 NCAM1 FKBP1A CDK13 TNK2 ITGAV CDH3 NXNL1 EPO ATM TNFSF14 MC3R EDNRA TNFSF15 CSPG4 RELA EIF4G1 LILRB4 SCN9A FAAH CGAS PPARA EPHX2 GLI2 SERPINB2 TMIGD2 SLC7A11 SHANK3 MITF MAGEA3 ABCC1 TRIM63 APOF CACNA1I ATOH1 CREB1 TYMS CYP11B1 TXK GPC3 DRD3 USP10 IL12A S1PR5 NLRP1 KDM4A RACK1 LATS2 GCKR ALKBH5 IP6K1 CCL5 RGMA BRPF1 FOXO3 MMUT TNFRSF14 CRHR2 PRDX6 MT-ND1 CDK3 H1-3 KNG1 VSIG1 AQP1 AGER SOS1 CD6 GSK3A LPAR3 TNFRSF13B TBL1XR1 GAA IP6K2 NEK3 NLRX1 TGFA ENPP1 MERTK CACNA1D KISS1R LTF CACNA2D1 TRAIP ACACB SIRT6 ZYX ROCK2 CDA NR3C1 NOS3 RTN4 GRK5 NSD2 LTA4H IL17RA CHKA GABRA1 NTRK1 HPN MME IL4I1 SLC44A4 EPOR PNP TPM3 ERAP1 MCL1 ARID1B ITGA10 ADRA1A EDIL3 ERBB3 GPR101 TCIRG1 LRRC15 PPM1D PAICS TRPC5 KIT TNFSF4 PLA2G6 PRKCH DPYSL2 ITGA3 LTA PTGER3 ILDR2 CHAT ADRA2A HRH3 MC5R CDK9 IPMK MT-ND2 NMUR1 SLC6A8 IL22RA1 YBX1 PLK2 TRPV4 ADAM15 CD226 IL13RA1 VAT1 HLCS MAPK10 TNFAIP8 HDAC10 SLC19A1 P2RX4 SIRT1 FASN GZMB AAK1 DPP9 CDC42 PAX6 NPHS1 GFAP PDGFRA PKM F11R GJB2 USP21 KDM6B CCL21 PIM3 FPR1 IRF4 ROR1 CALCR MED17 FLT3 BCL3 IL27 EGLN1 PORCN PTGDR2 FGR ADAM33 ENPP3 NLN USH1C BMPR1A BDKRB2 IL17B UCN3 SPR MMP13 EHMT1 MBOAT4 MAP2K3 ITGA7 MGP CSF2 SCGB1A1 APOL1 AVPR2 BRAF CASR CTF1 CCR2 MAPKAPK2 E2F4 CPS1 BACE2 HMGCR APOBEC3B CLN6 PLK3 LGALS9 PI3 DKK1 KIR3DL1 HTRA1 FER KCNQ2 CCL17 PLA2G10 APOBEC3G PBK HSD17B3 FGFR3 GNB3 TAP1 TNFRSF1B FOXA1 LPAR5 TPBG CLEC4C KIFC1 ITGA2 CSNK1G3 LTBP4 ENOX2 CCR4 S100A9 IL17F CACNA1G FZD5 GABRD IGF1R TNPO1 CDKN2A KCNJ11 CNTFR KCNJ3 PRC1 TTR MPL SLC39A6 DPP4 TREM2 NOS2 DLK1 FURIN NCEH1 GSK3B FNTA PTPRS ANO1 TNFRSF18 P2RX7 EIF4A1 TREM1 CYSLTR1 TGFBR2 CXCL9 TICAM1 FLI1 TLR2 MAS1 DDIT4 HSD11B2 IP6K3 SIM2 CSF3R CD86 CPT1A DICER1 SLC30A8 ADCY5 ELAVL1 EN2 CASP3 APOA4 NFATC1 PLAAT4 TNFRSF25 UCHL5 RXRB AVPR1B GRIN1 IL10RA TNFRSF10A MICA ELANE COL7A1 GPR32 IFNB1 INPP5D ALDH1A1 ITK POLA1 SLC16A4 KCNJ5 KCNQ1 CLEC1A MASP1 F3 HTR2B KCNC2 BRD4 CASQ2 KLK2 THRB CD247 HSPA8 LANCL2 CCN2 INSR PCSK9 NNMT GNRH1 HLA-DQA1 ITGB3 PDE2A FOXG1 ICMT GLUD1 CTSC AFP SF3B1 HDAC4 PIGR EBP SREBF2 SLC6A4 SMARCA2 STIM1 EIF2AK2 EED PTPRJ KRT6A BCL2L1 SELENOS HAMP UGCG CYP17A1 MAPT GLRA3 COQ7 F2R DEFB1 SLC2A1 CD40 HDAC11 ADCY6 DPEP3 SERPINF2 OSMR PYGO1 MAP2 ROCK1 ABCG5 ITGB1 ADORA1 SCN11A RRM2 CEP290 HAO1 USP34 COL2A1 OPA1 MBP YWHAH NCR3 NCS1 DDX3X MEX3B RARA LIMK2 FABP5 FGFRL1 KCNJ1 ADIPOR1 SERPING1 AMHR2 MTTP GUCY2C PPID BMI1 ZAP70 IDS SCN2A CYP51A1 HTR1B PLAT A2M ABCB11 P4HA1 BMP2 PPAN CDH1 CPB2 TLR8 VCAM1 B2M ERBB4 IRAK3 ALPL NCR1 ASGR1 FASLG GABRA2 MELTF MSH3 COL4A5 PGP SLC25A4 HCAR3 HTR1D STEAP3 GRM5 DOT1L MAPK8 TFF2 CENPE SLC12A1 WRN TGFBR3 TNK1 F2RL3 SNCA CD7 UTRN NGF CD320 KRT14 SLAMF6 MAPRE3 PPP2CA GPR88 KMT2A HRNR MAGEA10 AGPAT2 NPY5R RASSF1 GAST MGMT DDX5 PTGS1 COL4A1 SGMS1 CXCL16 SOST ID3 MSLN CCKBR SLC52A2 USP33 PARP1 NTRK2 CHRNA6 NOG OPRM1 PSMB8 TCN2 PDE4C KL CTPS1 CR1 TH SCARB1 PRLR CD200R1 GABRB3 SOD1 NR4A1 USP30 DKK3 HCN1 CD209 HAVCR1 MAP2K5 SPINT1 SLC15A4 CRIPTO PTPN11 MYCN NPFFR2 PCSK6 NR5A1 SLC39A12 SCN10A VEGFC PIK3CG POLQ IAPP SMYD3 CLRN1 PON1 RAMP1 CD36 KLF9 LSS EPHB4 KCNK2 ULK2 ADH5 MAPK1 APEX1 RPA1 PTH1R APP IRS1 GFRA4 PROK1 C2 PLK1 TIPARP TUBA1B SND1 PIK3CA HBG2 TPO HRH1 CD3E AIMP2 ITGA9 CERT1 MAP3K5 HR ADCYAP1 PLIN3 PGRMC1 SLC10A2 CELA1 HTT PRKN LGALS1 HBEGF HMGB1 AQP2 IL3 BEST1 GPR132 PASD1 ICOS HRAS APC ATAD2 CAPN9 ITGB1BP2 NRG4 NRP1 ADA SIRT2 JAM3 MTNR1A XDH RIPK2 SLC18A2 FGF8 C9orf72 ATR BST1 NT5E SNRNP70 XPO1 MFN2 PTK2 TECPR2 NTHL1 ATXN2 MECP2 CUBN HMBS PRAME HMMR PRCP HLA-G DDR2 MBL2 CSNK1D ANGPTL8 MIEN1 SRR RYR1 SULF2 CD72 ASPH CRYAA NPM1 CCL19 ITPKB TEAD1 CHIT1 BCKDK FOXO1 SLC12A2 GLP2R H1-4 TNFRSF1A HDAC2 BAGE HK2 TF BUB1 CTSK PIK3CD GJA1 PADI2 WT1 CHRNA7 CDH2 RHO CNR2 TEK GCK CDK16 ACVR2B ACVR1C SYVN1 APCS VTN ADORA2B PRKDC BAG2 NRAS NPR3 AR PTK7 CDK8 SLC6A1 VIM AGRN HTR1A HCRTR1 PRG2 FGF21 KCNN4 CD5 SLC40A1 IKZF1 STS LDHA CBLB FBXO32 MAP3K12 MAGEA8 LIMK1 TNFRSF11B TMEFF2 STAB1 TRPC6 KIR2DL2 ABCG8 SFRP2 CASP8 HDAC6 IL37 TIMP1 PARP3 LAMC2 MAN2B1 MUSK HSD3B2 CDK2 FOXP3 LEF1 GPR61 SLC16A1 PTGES BCL2 GPR75 MTAP DCT KLK14 PKLR CEACAM1 SMO QSOX1 GLO1 ICAM1 GPR55 EDNRB BAX IL11RA PMP22 MAP2K6 ATP6AP2 GHRH MS4A4A PRKACA IDUA CALCB UBA6 DAO SRD5A2 PTGIR BRD1 RUNX3 P2RY1 HARS1 CHRM4 PPIA LIFR SREBF1 LRP4 PRSS12 NTRK3 MKNK1 ACE2 HTR5A HTR2C HSD17B2 STAT1 THPO TNFRSF8 KCNMB1 SCN3A FZD4 IL12RB2 CFLAR ASAH1 FGFR1 QPCT SLURP1 DMPK GPR3 GRIA1 SMYD2 RAG1 SPINT2 TACSTD2 TIMP3 HTN3 MLANA AKT1 FOSL1 TIE1 CYP7A1 CYP11B2 FOS CCR7 IL22 IGFBP5 CCL24 CHRNA4 USP47 MLYCD CCR1 RRM1 METTL14 IGSF11 IL36G ADRA2C SPHK2 HSPD1 L1CAM MELK YAP1 CD55 NPSR1 ARHGAP45 KCNV2 FGF1 LMNA NFE2L2 PDGFB CACNA1C NPFFR1 NONO ID1 KIF18A EGFR MANF STMN1 REG3A TYRP1 LRP6 SUMO1 CCNE2 TRIM24 MAPK11 MUC16 CHRNB4 NETO2 NPY1R STAT5B ST13 RUNX1 CLDN6 IMPDH1 NOX1 HDC NPR1 STEAP1 CDK4 TAP2 NRP2 HSPA1A GPAM ERAP2 TRPM7 F5 PLA2G4A BAK1 VNN1 GRM1 FFAR1 CGB3 CD248 CCN4 VEGFD NUAK1 TFEB KLRD1 MIA PAH SCN8A ATP1A1 TGFB2 MAP3K8 CTNNB1 HDAC8 F9 RPS6KA2 ULK1 PTCH1 CD44 SNRNP200 JAG1 LIPE CTSB CTHRC1 CCR10 ADORA2A ANGPTL3 WWTR1 VAV1 PI4KA KLRG1 MYB IFNW1 ID4 PVR GSTP1 HSP90AA1 ORAI1 OGDH WDR5 ERCC1 TLR4 HEXB BRDT CHRM2 AVPR1A GCH1 ITGA1 ITGB5 SGK1 CXCL8 F13A1 IL1B PDE4A DRD1 SESN2 CXCR3 VIPR1 DPEP1 S1PR2 HCN2 HCAR2 VKORC1 ADAR MRGPRD NDC80 RIPK1 EZH1 JAK2 HNF4A RALBP1 AREG CDC25B IL7R FYN GRM4 ALOX5 BMP10 PDCD1LG2 IKBKB HCN3 BSCL2 CDKL5 MRGPRX2 ABCD1 FCGR2B CNTN4 MAP4K1 SRC GADD45B PHB1 RIOK1 FSTL1 IFIH1 GPR161 SMPD1 KDM5A FN1 LCK PRKD2 RPS6KB1 MLNR MCAM CCR9 CYP27B1 ARG2 SLC11A2 TET2 USP15 MARCKS RP1 LOXL2 GABBR1 ALKBH3 PARK7 FCER2 C5AR1 GPR146 PDCD1 DIABLO CIDEC ITGB2 FGF18 CTSD GSN ITGA4 VEGFA PIK3C3 SLC34A2 CSF1R DLL4 SAA1 NRTN ASCL1 IDO1 TNFRSF10B P2RY14 FAS IL2RB VEGFB CASP9 MMP3 GUCY1B1 IL17A IL2RA IL2RG NRG1 MC1R CSF1 SGK2 NPY2R PTH KHK RAD51 HSPG2 AIFM1 CD81 BCL9 RETN CAPN1 PDK2 KCNK9 CD40LG RAMP2 HCRTR2 DUT PVRIG PTPRF ACACA ADRB3 ALOX12 ICOSLG CD99 CXCR1 HJV SLC12A5 MTNR1B ANPEP ILK LTC4S CX3CL1 KCNC1 SLC13A5 PTAFR LGALS2 CHEK2 GAPDH PYY TNFSF9 CDKN1B GUSB WEE1 PECAM1 HSPB1 RARRES2 TYR PDE1B ITGAL IL9R LTB4R CYP24A1 HAVCR2 TOR1A PPIB PDE5A MCU NLE1 MFGE8 FGB PDE4B MTMR14 SP1 FABP4 TSLP CD200 STK17B EPHA2 IL2 GRM2 TYROBP CCL2 IFNLR1 ACMSD TACC3 DNAJC15 GSDMD NKX3-1 GH1 FAH CA9 KLRK1 CLN3 KIF20A COL5A1 ADAMTS4 KCNMA1 TERF1 HCK IL18RAP YES1 DYSF SCTR PROM1 STAT6 PRKCZ CETP H1-2 NF2 CD163 PRKCG SLC1A5 CLEC14A METTL3 EIF4E ABCC8 BDKRB1 MMP12 NPC1 MALT1 TBXAS1 TRPV3 CYP26B1 LGR5 ADRA1D SELL FAP IDH2 TRIB3 SLC6A3 IGF2R IL38 NPPC IL6R CNDP1 ALK DLL3 BCL11A CMA1 ROS1 DPP3 PKN1 DISC1 ELOVL6 PDX1 RNF43 PIM1 MYC RXFP1 DCLK1 IL17RC CD46 PDE8B MTX3 CXCR4 GFRA3 E2F1 EPHA4 PIK3C2B CANX KLRB1 DUSP1 DMD DLG4 KCNK18 PTHLH EGLN2 NR0B2 HRH4 CSF2RB GAB1 S1PR4 OGG1 NUCLEOLIN LECT2 IL4R VDAC3 MMP9 IL24 CYP3A4 ELP1 IL12RB1 TNFSF13 AMOT VGLL1 CD160 CYP19A1 ACLY DNAI1 MAOA GPC2 FCGRT GPR65 GFRAL CDH11 GDF15 FLT4 TLR7 MAP2K1 EDA YWHAG EFNB2 TNFRSF17 BST2 ABCC4 ITGB4 ARF6 EIF2AK3 ELN CASP2 POLB PARP2 HSP90B1 CR2 APOC2 EGLN3 CARD16 ABAT MAPK8IP1 CD300LF ENAH TFF3 LPA RARG SLC20A2 RPS6KA1 ACP3 NGFR UBA1 TRHR TPP1 POU5F1 ATP1A3 NMT2 CNGA3 GBP1 EP300 NTN1 SMARCA4 PINK1 PRKAB2 LAIR1 CTAG1B DNM2 CDC25C CHRM3 CCL22 GDF11 DLAT ITGB7 CSNK2B KCNH2 GPR35 PCCB MEP1B PDE9A PADI4 SYK EBI3 SMAD3 ENO1 MKI67 BMP4 VIPR2 RAPGEF4 JAK3 ACVR1 BIRC2 S100P CDK19 DSG1 CLCN2 TNKS PAOX CYP26A1 IFNA1 SIGLEC9 IL1A HBB ADCYAP1R1 IL23A KCNA5 CCNB1 CFI HSPE1 HLA-B PKMYT1 RIGI APOC3 ARG1 ARHGEF3 CALM1 OXER1 ALCAM CYP2B6 CYP2A6 IL17RB OSM TIGIT IFNG PRTN3 SHH RYK COPZ1 CSF2RA SPP1 LNPEP GIP TGM2 FRMD4A PLAC1 EIF4A3 SLC2A4 SLC6A2 IL7 CLN5 CLK3 SPDEF TRPV1 EPHA3 HGF MTM1 LRP5 BCL6 NPBWR1 ESR2 SLC22A12 KDM1A CERS6 ANG SIRPA DNMT3A TMPRSS15 TRAF6 GPR171 SCG3 LAMB3 FXYD5 G6PD PLEC SLC5A5 IL18 SLC25A10 SLC5A1 GRM7 CCR5 DRD4 CCR8 GPR176 UGT1A1 NPC1L1 CD9 DAG1 IKZF2 GPR17 ADGRE1 SORT1 SYNGAP1 IL15RA BIRC3 MDK GDF2 YME1L1 CCNA2 LEP CD22 ABCB4 CD8A TTK KLK1 RHOA PRKCD FGF2 SIK2 SLC34A3 SOD2 LEPR FCGR3A CYP1B1 KRT10 EIF2B1 ATP5F1E PDGFD VDAC1 TOP1 CD276 CAP1 GPER1 RAD52 HDAC1 IL1RN RSPO3 ABCC9 CACNA1H PAK4 USH2A SORD MAPKAPK5 CTAG2 CHM EAF2 SPINK5 DKK2 KLRC1 BGN GHRHR PNLIP CLU TRG TGFBI UBA3 BRS3 TENM1 NR5A2 PNPLA3 CDK5 GALR1 LIPA AURKB FCGR3B CALCRL GRIN2D KDR CUX1 AGTR1 IGF2 NPRL2 FSTL3 SIK1 IL21R CCND1 IL20 BTN2A2 AKT3 SFRP1 CXCL10 HTR1F RPS6KA5 MOGAT2 USP9X TRPC4 TACR1 RPE65 SCN5A GRB2 CXCL2 SGPL1 USP14 KPNB1 MYD88 HSD11B1 ALB ENPP2 LGALS3BP PCNA CHEK1 CHIA SCD BAG3 CTSS RUNX2 VCP GDNF OPRL1 PIP4K2B PRKCE ADNP CCL4 ANXA5 NPY4R MECOM IRF7 AURKA GPX7 COL1A1 MTF1 BIRC5 NFKB1 OGA GRK2 TRPM8 PRKCA FGF9 SHC1 IRAK1 TPTE EIF2S1 KSR1 IL16 PPP1R15A PSMD10 SF3B4 ARNT LY75 CYP1A1 RHBDF2 SOX2 OLR1 MYLIP LGALS3 PF4 CD24 TNFRSF13C DCPS KCNA3 CCKAR SERPINA4 SARM1 MAT2A TACR2 CALR SLC6A5 PLAU CD300LB ADAMTS13 KCNA2 VPREB1 PRKCQ GHSR IL13RA2 CXCL1 CPT2 CCNE1 PRMT5 BRCA2 CD274 IFNA14 ADM CTSG NELL1 ITGA11 CD47 C3AR1 RYR2 PDE10A IL21 S100A4 TNKS2 MAGEA9 BCAT2 SMAD2 PDHA1 ATF5 IL33R NMUR2 GNAQ CSNK2A1 FOLH1 CSNK1E MC4R ITGAM KCNA1 CD300LG BMP6 GHR HLA-C IRS2 GRPR SLIT2 IFNA2 CAPRIN1 KCNJ13 ADAMTS5 ESR1 FKBP8 KIR2DL1 NECTIN1 METAP2 TNF CD1D CCL16 FCAR LCAT FOLR1 CDCP1 DPAGT1 HMOX1 FCGR1A CD2 MCHR1 GPR142 ADRB2 REN CXCL12 CHRM1 CD52 ASIC3 SLC2A9 TLR1 IL1R2 BACH1 CLEC4M KDM5B CSNK1A1 PMEL FGFR2 CLEC12A KRT8 SERPINE1 NOS1 TGFBR1 LAMP2 PKN3 LATS1 SMN2 GPR139 GPR153 C5 APOA1 BRD2 TDO2 TPH1 CLDN3 NR2E3 SLC2A8 GAS6 LAG3 ATE1 AGXT CTCFL ABCA4 STK4 IL1RAP LRP1 FZD7 ADGRE5 CALCA GLI1 ENG EGFL6 MAP3K1 P2RX3 CASP6 CCL20 MAN1A1 PRKCB ECE1 MAGEA6 GPR151 THBS1 ABCG2 DSG3 DCK CTSL MAP3K7 ACHE SULT1E1 DYRK3 RPGR INHBA HFE ITGA8 HAS2 LOX ADAM10 BGLAP CA12 ARSA GLG1 FOLR2 SLPI TMEM175 TTBK1 EGR1 DSG2 NSUN2 SERPINC1 GAD2 SLC20A1 TYRO3 CYP46A1 LALBA PYCARD SEMA3A MDM2 RXFP2 ABCB1 APOB CLPTM1L NR1H4 PROC GPR119 PIP5K1A RAC1 AGRP CCNG1 IKBKE FGL2 CAD SIGMAR1 INHBB CTLA4 ADAM9 TNFSF8 CD38 MAG SQSTM1 CD151 BTLA HSD17B13 DDAH1 CDH5 CD74 SIK3 KYNU NR1H2 MAP3K19 EGF PTP4A3 S100A1 IGFBP3 PGF VTCN1 ERN1 CLC KAT6A SLC6A7 KARS1 PLA2G1B CNGB3 GSPT1 ANXA1 PPP5C CFH CCK CLK2 EZH2 CD33 OTOF SETD2 AMY2A GLP1R LRP2 ADORA3 SDC1 PTPN1 MBD2 USP28 C9 IL13 AGT GALNS MAOB ST14 MAPK14 BCAT1 OGFR AQP4 USP1 MMP8 APLN ACR TRPA1 BMP7 HTR6 SOAT1 TFRC CDKN1A CD37 PTK6 IL10 PTPN6 KLF4 PTMA NCOA3 PSEN1 FGG MICB NCOR2 MAP4K4 TRIB1 PDYN STMN2 SLC7A10 PROK2 GALC ANGPTL4 IL33 SRPK1 COMT GCGR CD83 EGFL7 HTR7 HSPA5 HTR2A CFB DHODH PCCA TGFB1 CNR1 CBX3 SLC5A2 BMX NR1H3 PIN1 NTSR1 PELI1 VDAC2 FSHR CBL BCHE PDGFRB PTGFR ADAM8 HCN4 HPGDS CYP4V2 SRD5A1 F8 CD70 CD4 PARP6 OTC PYGL GALR2 CDH17 CLEC9A OPRK1 KLK3 MAP2K7 SMN1 QPCTL SSTR4 INS PTGDS CRBN ENPEP GRIK1 AGTR2 PRNP ANGPT1 BMP1 POSTN FGF23 SGSH DDR1 NGLY1 USP8 NPY CDK6 AOC3 KLF5 IL31 CHRNA3 REST OCM MFSD8 ODC1 PDE4D RHD MMP10 IL17C DHFR BRD9 HLA-A PTK2B SUMF1 APOE AURKC TNNI3K TLR5 CHI3L1 CLDN1 CRHR1 IL23R DGAT1 CLDN18 PARG DRD2 CXCR6 PROKR1 TOP2A RALA S1PR1 LYN F2 DUSP22 GNRHR CD80 RELN CAPN2 CMKLR1 PIK3CB CD96 FFAR2 OSTN PLA2G7 ATXN3 MAP2K4 LHCGR LYPD3 TNFSF13B KCNQ3 TNIK GPR174 CACNA1B PRPF31 TREX1 SURF1 PLK4 CACNA1A STAT4 ITGB6 IDH1 TNFRSF4 CLPP TAAR1 NMT1 PAX2 CXCR2 IL15 MAGEA4 IFNAR2 BTN1A1 PRDM16 LIN28B H3-3A ALDH2 HDGFL3 PRKG1 PDE7A GPR183 OPRD1 BCR AKR1B1 ARHGEF2 NECTIN4 F12 CD14 ATP4A FCRL5 RAF1 FLT1 FKBP4 KRT19 MIF EDN1 SERPINF1 MST1R KLK7 TRPV6 UCN2 CCL3 KCNJ8 NUDT5 MAGEA1 NEDD4 TLR3 VSIG4 SELP EMP2 GIPR LPAR2 PDGFA ITM2B HPD CLN8 PTGDR KCND3 OLFML3 P4HTM CERK HLA-DRB1 GSAP CLDN4 KCNQ5 TNFRSF21 PRMT1 TLR6 IL36R CEBPB LEFTY1 ASS1 GYS1 PI4KB CLCN1 MAP3K11 SELPLG PTBP1 USP7 ENTPD3 EHMT2 TNC TGFB3 GBA1 PRMT6 NCF1

Column: 41586_2024_7316_MOESM4_ESM.xlsx-s08-gene; 41586_2024_7316_MOESM4_ESM.xlsx-s34-gene; 41586_2024_7316_MOESM12_ESM.xlsx-s34-gene
Genes (234): ADRA2C SOST NPR1 GRIA1 CYP11B2 MMP9 HLA-DRB1 VDR IL5RA NFKB1 C3 ITGB8 CD28 EGLN2 PDE4D FGF21 IL2RA SLC22A12 SCN1A NKX3-1 JAK1 MC1R ACVR2A EDNRB LRRK2 CASP8 ACVRL1 PPARG DRD2 TNFRSF1A CYP2A6 MSLN BCL2 STAT3 FLT1 ERBB4 AR MAPK14 TGFB1 ADRA1A MME CD33 CD200R1 DYRK3 ITGAV MDM4 PLG SCN2A EPOR LPL REN VWF IGF1 IL12B ICOSLG IL1B EPAS1 FGFR1 DGAT2 CCND1 CTLA4 KCNJ1 CHEK2 CYP7A1 CD6 PTPN1 IL2 APOA1 SOAT1 DNMT3B SLC6A3 IL6 HCAR3 LHCGR CACNA2D1 TACR3 S1PR4 ITGA4 HCRTR2 GP6 AGT ENPP1 SLC7A11 PIK3CB IFNAR2 IL4R FYN SYK CETP NOS3 CD80 SLC9A3 OPRM1 FBP1 JAK2 PIK3CA KCND3 METAP2 EGLN3 TYR TRPM8 TYRP1 MMP12 HMGCR HTR6 MYC TNFSF4 ADRB1 NOTCH2 EDNRA MAP3K1 IL6R ALCAM WT1 AVPR1A PTPRS FCGR2A PARP1 GRIN2B KCNJ11 GLP2R HCN4 SLC6A4 SCN5A PDE4B FLT3 PNPLA3 GUCY1B1 ESR1 CDKN1A SLC5A1 ACE GFRAL ANGPTL8 TYK2 THRB TGFB2 CRP TSLP GATA3 INSR CCNE1 EGLN1 PRKCB TNFRSF13B IFNG NPC1L1 MAPK1 PTGER4 FDFT1 FSHR NOX4 NR1H3 CALCR KLK3 APOE NFE2L2 PPARA PDE5A PCSK9 FGFR3 APOL1 FGFR2 FGFR4 S1PR1 HTR1A INPP5D IL33 GUCY1A1 PGR FLT4 HSD17B13 CD40 F10 CHRM3 MAP3K8 CSF3 GIPR LPA SLC10A2 EGFR IL12RB2 GRM3 NR1H4 CXCR4 PDGFRA PPARD ADRB2 PIK3C2B ADORA1 CDK6 IL1R1 ANGPTL4 IL23R PDE3A CSF3R DPEP1 LOXL2 NOTCH4 PDE10A SLC12A2 HCRTR1 IL13 F2 GCH1 ALDH2 CHRNA4 F11 RARG CALCB GLP1R NLRP3 MTNR1B KIT KLK2 SLC40A1 BCL11A VEGFA SMAD7 TNFSF15 IL18 IL1RN NPY GNRH1 IL7R GRM5 CCL20 ABCA1 DPP4 KCNJ5 MC4R NR3C1 KCNH2 FCGRT

Column: 41586_2024_7316_MOESM4_ESM.xlsx-s17-gene; 41586_2024_7316_MOESM8_ESM.xlsx-s17-gene
Genes (25): NR3C1 PLG MC4R ERBB4 IL12B KCNH2 SCN1A CSF3 IFNAR2 SCN5A CHRM3 INSR PCSK9 ADRB2 IL4R DRD2 MTNR1B SLC6A3 BCL2 PPARA PPARG EPAS1 VEGFA AR ACE

Column: 41586_2024_7316_MOESM4_ESM.xlsx-s23-gene
Genes (19): IER3IP1 NEUROD1 ABCC8 HNF1B KCNJ11 PAX4 HNF1A ZFP57 HNF4A INSR AQP2 MAFA KLF11 AVP BLK INS CEL GCK GLIS3

Column: 41586_2024_7316_MOESM4_ESM.xlsx-s24-gene
Genes (718): PLXND1 ADAMTS9 ABCA1 L3MBTL3 KMT5A SLCO4A1 SLC2A2 OPRL1 FAM234A FBXL20 ENTR1 PLCB3 CCHCR1 USP44 SLC39A8 CRY2 PCGF3 DENND1A SPPL3 LMO1 TCF19 FAM227B WNT11 ZNRF3 TOM1L2 DEUP1 RPL13 TNFAIP6 CTTNBP2 CRYBA1 NTAN1 PNMT DCAF7 PTPN9 FADS1 SLC12A8 CALR PRPF40A STARD3 NSD1 ABL2 KCNH7 FIBP ABO AFF3 NMI CEP68 ANK1 ATP2A1 TFRC PRIM1 HS6ST3 ARL15 STAG1 ATP8B2 GCKR NEUROG3 SGIP1 CAMK2G LPP ABCB10 FXYD2 POC5 GLI2 MTMR9 TFEB KDM4B TM6SF2 TMEM175 MAPK3 MC4R CMIP TSHZ1 PKHD1 STARD10 NPC1 IL34 ARID5B LONRF1 PPARG FSD2 LRRC8E PHF13 ADRA2A AKAP6 RNASEH2C COPB1 MGAT1 TTLL6 WT1 RFLNA TET1 LTK KLF16 GRP ADRB1 TBCE H4C5 TENT5C PLA2G4B JARID2 LKAAEAR1 COBLL1 DGKD BCL11B HMGA2 SUGCT MAN2C1 NKX6-3 HOOK2 MAML2 CDHR4 APIP AP3S2 GLIS3 CYRIA INSR NUCB2 AKNA USP3 AXIN1 KDM2B PPP2R3A STK35 PPM1G ZFP36L2 PSMC5 STRC F2 WSCD2 PTEN MYO19 DLEU7 SLC43A2 DNAJC2 ZZEF1 GP2 HLA-C NRBP1 HLA-DQA1 ZFHX3 JMY MDM4 ZNF34 ZMIZ1 CDKN2C NHSL1 TLE1 SRGAP2 NOS1 ARFRP1 ZCCHC7 LMO3 ATP13A1 NRXN3 PI16 C4B RREB1 SUPT3H EIF2S2 EYA1 PGAP3 MAPKBP1 BLOC1S3 GPSM1 RNF123 FARSA PARD3B GRID1 RNF6 H1-7 HNF1B TP53INP1 ATP5F1E C17orf58 DMRTA1 HMG20A RAB29 IFT38 FOCAD RPL8 BCL2L11 SLX4 INPP5E DCAF12 SLC3A1 JMJD1C PLEKHA1 EVA1B SPRY2 CAND2 ALDH1A2 LRFN2 PGM1 ATP5MC1 MTOR AGPAT1 BRAF CRTC1 KCNJ12 RPS6KA1 SIX3 ST6GAL1 CDK2AP1 ADGRL2 MYO16 SLMAP CYTH1 NFATC2 DGKB PLEKHM3 WDR7 WHAMM ZNF641 FIBCD1 SOS2 CDKAL1 CCM2 WDR11 MFHAS1 CWF19L1 DMGDH KDM3A HAT1 RGMA ZNF236 TNS1 RSPO3 SREBF1 CCNE2 MTNR1B MAP2K5 ASTN2 SYCE2 DDC ACSL1 JAZF1 PPP1R3B HCN3 PAM RAB3C MED23 ZNF513 RMC1 MRPS30 REPS1 UBE2E3 TUFM MBNL1 ANKRD28 ZNHIT3 MYBL2 SGCZ RBM43 FGF9 ERLIN1 TLE4 CCND2 GIPR CBX1 MNAT1 MYO15A TCF4 ITPKA MTMR11 SEC23IP ITGB6 SLIT2 NF1 TYRO3 NCOR2 AZIN1 ABCC8 TPCN2 CASR SP9 EML6 PPP4R3A HHIP PTH1R FRYL HNF1A LEPR TSC22D2 ERI1 SMARCA5 HHEX FCGRT GPN1 STK24 ANGPTL4 CYTL1 TRIM59 ART3 SSTR5 MYO5C ERN1 TCF12 ZNF76 MOB1B WHR1 TOM1 CENPE NUP160 ASIP KLB WBP1L TGFB1 GTF3A ERBB4 ATF6B PDZRN4 NFATC1 GPC5 ZC3H13 HTT ENO3 MACF1 AP3B1 NFAT5 MARK3 C10orf67 CAMK1D ANPEP MANBA THOC7 GCK ARAP1 DNLZ ABCC5 SLC38A9 SIDT1 PRC1 CITED2 SAG FAF1 VEGFA SPNS2 GUCY1B1 RPTOR SORBS2 SOCS2 CTRB2 TRIB1 LARP1B SETD9 FRAT1 IPO9 YBX3 FTO SCD5 ARL6IP4 RASGRP1 ARVCF BCL11A RPAP1 TH TRAF3 SPRED2 IRS1 HEATR5B UBE2E2 PDE3B ADH1B AKTIP FAM86B2 WNT8A KCTD13 PDE3A ACVR1C GNPDA2 BNC2 LRRC14 PXMP4 YTHDF2 CCDC9B SHQ1 CPNE4 HSF1 TMEM18 PAX4 SBF2 SLC12A2 ZC3H11B AADAT ADAMTSL3 SNX32 AOAH HMGB1 UNC79 RBM6 HAUS6 CLEC14A CDK6 TMEM87B TRIM63 HLA-DQB2 ZBED3 UBE2D3 GATAD2A CACNA2D3 PROX1 DEPDC5 STARD13 STAU2 OSGIN1 ETAA1 ADARB1 C2CD4A CARD9 AIF1 THADA PRRC2A NYNRIN POU5F1 MDGA2 AMFR LRMDA HPSE2 EMSY SETD5 ZNF143 UBE3C THAP3 FEN1 POLR2J3 MAP2K7 CHD4 MEF2C PDCD4 BNIPL ARID2 SNTB1 BBIP1 GLP1R HNF4A MTRFR CWH43 LINGO2 DMWD OR5D18 ATP2A3 MED27 UNC5C SEC16B SFMBT1 NFIB SPHKAP KLHL42 CTBP1 TET2 RGS17 DLK1 GPAT4 SLC39A13 SLC22A3 CD101 MAP3K1 YPEL3 EML2 ZFPM2 PCBD1 FBRSL1 LCORL ROBO2 SHOC2 ANHX ZFPM1 SLC39A11 LAMC1 ZBTB26 MON1B PNKD CALCR LIN7A TSHZ3 FOXK1 SNX10 CDKN1A NDUFAF6 EYA2 NLGN1 SLC9B1 PNPLA3 MSRA KL VPS53 WFS1 CSF1 KDF1 TTN GTF2I BOP1 PLEKHA3 LTBP3 MAGI2 IGF1R CCND1 TMEM219 ACE EBF2 RFX3 MPIG6B TRPS1 PLEKHM2 OR5B17 CDKN2B MLXIPL SIPA1 FBXW7 SMARCC1 ZNF10 RBMS1 CDKN1B SNF8 MLX SHISA4 ANAPC4 BAK1 RANBP17 XKR6 JADE2 IMP3 RGS19 CIRSR CDH7 TMEM161B SAT2 KCNK17 NCR3LG1 PATJ SPC25 ANKDD1B RALY MAML3 BMAL1 POU3F3 BIN3 CRHR2 SLC39A4 IGF2BP2 COL27A1 MRPS35 UBE2O PIK3C2A GINS2 IKZF2 SNUPN MYC PTCH1 PRRT1 LAMA1 KLF14 QSER1 OLFM4 AUTS2 LRRC74A CYP21A2 LHFPL3 CDC42BPA IRS2 TFAP2B KRTCAP3 SLC71A2 HSPA1L NUS1 LIME1 TCF3 PURG BRD3OS APOE GLIS2 BMP8A C1GALT1 TMEM258 PRDM5 CNTNAP2 ZNF799 AOPEP PML RBL2 FGFR3 ZC3H4 MAU2 HLA-DRB5 RFT1 TMEM106B GLP2R QKI CCDC92 NOL4 TSEN15 REV3L AOC1 LMF1 SGCG ALDH2 ANKH ZHX3 NR5A2 KCNB2 GBA2 BCL2 ZBTB46 FAIM2 COL11A1 ZEB2 CRYBA2 RCCD1 ALKBH3 USP49 BLK CUL1 SNRPD2 FRMPD2 ELAVL2 LPL HMBS ZBTB10 MAFF OCIAD2 PABPC4 OSER1 SINHCAF PRAG1 ETS1 FAM13A GALNT3 ZBTB38 MANSC4 CNTN2 PKLR SLC35G5 SSPN MST1R SV2A ADCY5 KCNQ1 HLA-B TSPAN8 SEC16A BMF FNDC3B SLC1A2 TCF7L2 BPTF GCDH EIF3C DRG2 SLC30A8 DNM3 HLA-DQB1 ETV5 SLC36A4 KIF3C EHMT2 PDE2A PARP8 NELL1 TM4SF4 EPHA3 NOTCH4 PIK3R1 HSD17B12 KCNJ11 DSTYK SOX11 NUP133 OXCT2 WIPI1 IFT52 SNX17 PIM3 PCNT RP1L1 RPS6KC1 ABCB9 BEND7 RAI1 FBXL22 PEPD PPIP5K2 TSHZ2 VPS33B HLA-DRB1 MRC2 NEGR1 TNRC6A ATXN7 GBA1 FOXN3 PTGFRN SHROOM3 MTMR3 HOXC6 FOXP1 CAMKMT PEAK1 EPB41L4B BDNF DTNB FDPS HK1 NOTCH2 KCNU1 BHMT ARHGAP19 CENPW EMILIN2 EP400 DCAF16 KSR2 TRIM66 TUBG2 TRPV5 HDAC9 ZNF800 PRKD1
